Paper: PMC8299757
Gene lists read by software from the paper's tables and supplementary files (Rummagene). Names were converted to human gene symbols, whatever the organism studied; row order is not kept.

Column: Table_1.DOCX-0-Cancer
Caption: showed that SPI1 was one of the transcription factors most related to NLRC5 expression (**Supplementary Table 1**)  Click here for additional data file
Genes (15): SPI1, IRF1, STAT4, ZBED2, IRF8, TBX21, STAT1, ZBTB32, BCL11B, ETV7, ZNF831, ASCL2, IRF9, ZNF683, SP140
